Source: Rummagene, which extracts columns of genes from supplementary tables. Genes are given as human symbols even where the study used another organism, and not in the table's order.

Genes (66): ASPA, ACY1, ARSL, ATXN10, ARHGAP31, ATP5F1A, BANK1, ATRX, ARX, ADK, ALG9, ATP1A2, AMACR, ALG11, ALG13, ALG12, ALDH5A1, ALDH4A1, BCKDHA, AFG3L2, APOL4, ATP6AP2, ATP13A4, ALDH7A1, ABCC8, SRPX2, ATP1A3, ALG1, AMT, ACADSB, TBP, APTX, ALG2, AKT1, ACTB, ASAH1, SPAST, AMER1, B4GALT1, ATP2A2, ARG1, ALG6, ABCC2, BCKDHB, SRD5A3, ADSL, AHI1, ACOX1, APP, SPTLC2, ARHGEF9, ARSB, ATN1, SPTAN1, ARL13B, ATP7A, SOS1, ST3GAL2, APOL2, ALG3, ATPAF2, ARSA, ALG8, ATIC, COQ8A, AGA
Column: Table_1.docx-0-ABAT
Caption: belonging to the family of interest. We performed customized sequencing of epilepsy-related genes ( **Supplementary Table 1**)  Click here for additional data file

Genes (65): COMT, COX15, SYP, CSTB, CEP290, CNTN5, CTNNA3, COG5, CACNB4, CLN8, CHI3L1, CNTNAP2, CHRNA2, CACNA1A, SYNJ1, CASK, CPA6, CC2D2A, COX14, COQ9, CLCN2, COL4A1, CHD2, COQ2, CHRNB2, BTD, CACNG2, SZT2, COG6, COL18A1, CEP152, COG7, COA5, CPT2, COG4, CHRNA5, COX6B1, BRAF, TBC1D24, TWNK, CHRNA3, TACO1, SYNGAP1, TUBA1A, CACNA1H, CHRNA7, CLN6, CDKL5, C4A, BSN, COG1, CPS1, CLCN4, CDH9, CASR, CLCNKA, CLN3, CHRNA4, CLCNKB, BOLA3, MTRFR, COG8, CLN5, BCS1L, CDH13
Column: Table_1.docx-0-BCKDK
Caption: belonging to the family of interest. We performed customized sequencing of epilepsy-related genes ( **Supplementary Table 1**)  Click here for additional data file

Genes (66): DGKD, CYP2R1, ETFA, FASN, DMPK, DPM1, DOCK6, ETFB, DBH, EPM2A, EIF2B5, DPM3, EPB41L1, EFHC1, ELP4, DCX, EMX2, ETFDH, EIF2B4, DAO, DHFR, DRD2, EIF2B2, EBP, ECM1, DISC1, DPAGT1, DAOA, ERBB4, DEPDC5, TSEN54, CTSD, EVC, DNM1, EPHB2, DNAJC6, DBT, DRD3, DNAJC5, DOCK7, CTSF, DNASE1, TRPM6, DDC, SYN2, DOLK, ERLIN2, CUL4B, EHMT1, TSEN34, CYP2U1, DDOST, DPYD, TSC2, DTNBP1, DLD, CYB5R3, EIF2B1, EIF2B3, TSC1, FADD, D2HGDH, DHCR7, EEF1A2, TSEN2, DIAPH3
Column: Table_1.docx-0-CTSA
Caption: belonging to the family of interest. We performed customized sequencing of epilepsy-related genes ( **Supplementary Table 1**)  Click here for additional data file

Genes (66): GPHN, GCK, GABRB3, GALNS, GLB1, FKRP, GLRA1, GBA1, HAX1, GYS1, GABRB2, ZNF41, ZEB2, GRIN1, HEXA, GRIA3, HLA-DQA1, HGSNAT, GOSR2, TREX1, GSS, SYN1, FOXRED1, FOLR1, GABRG2, FH, GLUL, GLDC, GFAP, GCSH, GNS, GLRB, GLUD1, GRIN2B, HEXB, GAMT, FGFR3, GNPTG, GCDH, FUCA1, GPC3, GNPTAB, FCGR2B, GABBR2, ZDHHC15, SURF1, ADGRV1, GABRA6, GALC, GATM, GUSB, ZFYVE26, GRIN2A, HFE, FOXP2, FKTN, GABRA1, HLA-DQB1, FLNA, ADGRG1, FGF8, GABRD, GNE, HDAC4, FGD1, FOXG1
Column: Table_1.docx-0-FASTKD2
Caption: belonging to the family of interest. We performed customized sequencing of epilepsy-related genes ( **Supplementary Table 1**)  Click here for additional data file

Genes (63): KCNQ3, MAP2K2, KCNB1, MAPK10, MCCC2, KDM5C, LGI1, IL6, KCNH5, MAGI2, KCTD7, INS, LAMA2, HNRNPH1, LIAS, TREM2, KCNJ11, KMT2D, SUMF1, SUCLA2, MAN1B1, LBR, IQSEC2, MAP2K1, MANBA, HTT, IFNG, MCOLN1, HNRNPU, MAGT1, KCNQ1, KCNT1, XK, KCNA1, SUOX, HYAL1, MBD5, HSD17B4, L2HGDH, MCPH1, IDUA, MAGI1, IDS, HPD, HTR2A, LARGE1, STXBP1, KCNMA1, IER3IP1, LMX1B, KRIT1, KIF11, LRPPRC, HRAS, TPP1, HSD17B10, KIF1A, KRAS, LIG4, IDH1, KCNQ2, INPP5E, HP
Column: Table_1.docx-0-HNF1B
Caption: belonging to the family of interest. We performed customized sequencing of epilepsy-related genes ( **Supplementary Table 1**)  Click here for additional data file

Genes (65): NID2, NEU1, NPC2, OPA1, NDUFA1, TMEM165, MMACHC, NDUFAF1, NDN, MLC1, MTR, NEDD4L, NDUFS6, NAGLU, MOGS, NHLRC1, NRAS, NDUFS8, MOCS3, NDUFS4, NPC1, MEF2C, WDR45, MECP2, MOCS2, NDE1, MTHFR, MED12, MGAT2, NDUFV1, VRK2, NDUFAF4, NDUFA2, ME2, MTOR, NDUFV2, MPI, NOTCH3, NDUFS7, NDUFAF3, NGLY1, NDUFS1, MPDU1, MTRR, OFD1, NDUFAF5, NR3C1, NDUFS3, NUBPL, NHS, TNK2, MOCS1, NDUFAF2, NTNG1, NDUFS2, MR1, TMEM70, TMEM216, NDUFA11, NPHP1, NF1, NRXN1, TMEM67, MPC1, NDUFB3
Column: Table_1.docx-0-MDGA2
Caption: belonging to the family of interest. We performed customized sequencing of epilepsy-related genes ( **Supplementary Table 1**)  Click here for additional data file

Genes (64): TCF4, UBE3A, PPT1, PGM1, PC, QDPR, PIGA, PAH, PLA2G6, PTPN11, PUS1, POMT1, PGK1, PNKP, PLP1, VPS13A, VRK1, PCNT, TBX1, PEX6, PNKD, PEX1, PEX5, PIGV, PTCH1, PHGDH, PIGL, PRICKLE2, PCDH19, PEX3, PEX26, PROC, RAF1, PAX6, PSAT1, PNPO, VPS13B, PMM2, PEX12, PHF6, PEX13, PTPN22, PEX16, PDHA1, POMGNT1, PAK3, PRRT2, PQBP1, PEX7, PEX19, PPOX, PSAP, PRODH, PEX10, PLCB1, PANK1, PEX14, PDSS1, POLG, PEX2, POMT2, PDSS2, RAB39B, PRICKLE1
Column: Table_1.docx-0-OPHN1
Caption: belonging to the family of interest. We performed customized sequencing of epilepsy-related genes ( **Supplementary Table 1**)  Click here for additional data file

Genes (63): SGSH, SAMHD1, SLC35C1, SCN1B, SHH, SHOC2, SCN8A, SLC25A19, SMS, TYROBP, RNASEH2B, ROGDI, SLC2A1, PAFAH1B1, RARS2, SLC25A15, SNRPN, STRADA, RBFOX3, SLC26A4, RYR1, SLC16A2, SLC13A5, SLC9A6, RTN4R, SMC1A, SLC20A2, SLC6A8, SOBP, SLC9A9, SCN9A, RPGRIP1L, SDHA, SGCE, RNASEH2C, RYR3, RPIA, RNASEH2A, SCN1A, SCO2, RANBP2, SCN2A, SLC1A3, ST3GAL5, SCN4A, SLC35A1, RFT1, SLC19A3, SLC46A1, SMPD1, RBFOX2, STS, SLC25A22, SHANK3, SLC35A2, SNIP1, SCARB2, RELN, SIX3, RBFOX1, SLC17A5, TUBGCP6, SETBP1
Column: Table_1.docx-0-RAB3GAP1
Caption: belonging to the family of interest. We performed customized sequencing of epilepsy-related genes ( **Supplementary Table 1**)  Click here for additional data file

Paper: PMC7056823
